Paper: PMC9684877
Gene lists read by software from the paper's tables and supplementary files (Rummagene). Names were converted to human gene symbols, whatever the organism studied; row order is not kept.

Column: 41388_2022_2547_MOESM15_ESM.xlsx-A-gene
Caption: drug resistant melanoma cells. The complete list of genes is available in Supplementary Data **3A**  Suppl. Data 3 GSEA
Genes (2077): AACS, AASS, ABCA2, ABCA7, ABCC10, ABCC4, ABCD1, ABHD14B, ABHD15, ABHD4, ABHD6, ABLIM1, ABLIM3, ABR, ABTB1, ACAA1, ACAA2, ACACA, ACACB, ACAD10, ACADS, ACADSB, ACAP3, ACAT1, ACBD3, ACBD4, ACCS, ACO1, ACOT8, ACOX1, ACP2, ACSF2, ACSS1, ACSS2, ACSS3, ACTA2, ADAM17, ADAM22, ADAM8, ADAMTS13, ADCK1, ADCY9, ADD3, ADHFE1, AEBP2, AFF1, AFF3, AFF4, AGBL2, AGBL5, AGGF1, AGL, AGPAT4, AGRN, AHCYL2, AHNAK, AHNAK2, AIG1, AK1, AK3, AKAP10, AKAP11, AKAP8L, ALAD, ALDH3B1, ALDH6A1, ALDH7A1, ALG12, ALKBH7, ALPK1, AMFR, AMZ2, ANGEL1, ANGPTL6, ANK2, ANK3, ANKDD1A, ANKIB1, ANKMY2, ANKRD26, ANKRD34A, ANKRD42, ANKRD44, ANKS1A, ANO10, ANO6, ANTXR1, ANXA2, ANXA4, ANXA6, AP2A2, AP2B1, APBB2, APLF, APLP1, APOBEC3F, APOL2, APOL6, APP, APPBP2, AQP11, ARAP1, ARF5, ARFGEF1, ARFGEF2, ARFIP2, ARHGAP21, ARHGAP24, ARHGAP26, ARHGAP31, ARHGAP35, ARHGAP4, ARHGAP5, ARHGEF10, ARHGEF10L, ARHGEF12, ARHGEF25, ARHGEF3, ARHGEF37, ARHGEF6, ARHGEF9, ARID4A, ARID5B, ARIH1, ARL8A, ARLN, ARMC9, ARNT, ARRDC3, ARRDC4, ARSA, ARSD, ASNS, ASTN2, ATF2, ATF4, ATF7IP, ATF7IP2, ATG10, ATG14, ATG2A, ATG2B, ATG4A, ATM, ATOSA, ATOSB, ATP10A, ATP11B, ATP1B1, ATP2B4, ATP2C1, ATP6AP1, ATP6AP2, ATP6V1A, ATP7A, ATP7B, ATP8A1, ATP9A, ATRX, ATXN1, ATXN1L, ATXN2, ATXN3, B3GNT2, B3GNT9, B9D1, BACE1, BAHCC1, BATF2, BAZ2B, BBC3, BBS1, BBS2, BBS9, BCAM, BCAS3, BCHE, BCKDHA, BCL2L11, BCL2L13, BCOR, BDH2, BEST1, BET1L, BHLHE41, BKGD, BLCAP, BLTP1, BLVRB, BMAL1, BMF, BMP1, BMPR2, BNIP3L, BPTF, BRAF, BRD10, BRD3, BRK1, BRWD1, BRWD3, BTBD3, BTBD8, BTD, BTG2, BTN3A3, BTRC, C11orf71, C12orf76, C14orf93, C1QL4, C1QTNF1, C1QTNF6, C1RL, C1S, C1orf198, C1orf54, C22orf39, C2orf42, C4orf33, C5orf24, C6orf89, C7orf25, C9orf85, CA11, CA8, CAB39L, CABIN1, CABLES1, CACNA1D, CACNB3, CADPS2, CALCOCO1, CALCOCO2, CALD1, CALR, CALU, CAMK1D, CAMKK2, CAMKMT, CAMLG, CAMTA2, CAP2, CAPN1, CAPN3, CAPRIN2, CAPS, CARD14, CASK, CASP10, CAV2, CBFA2T2, CBLB, CBLN3, CBS, CBX7, CBY1, CC2D1B, CC2D2A, CCDC106, CCDC126, CCDC136, CCDC146, CCDC159, CCDC28A, CCDC40, CCDC78, CCDC80, CCDC88B, CCDC90B, CCL5, CCM2, CCNDBP1, CCNG1, CCNG2, CCNI, CCNL1, CCNL2, CCNT2, CCS, CD44, CD47, CD59, CD68, CD70, CD99L2, CDC14B, CDC37L1, CDC42BPA, CDC42BPB, CDC42EP5, CDC42SE1, CDH12, CDK18, CDK19, CDK20, CDKL3, CDKL5, CDNF, CDS2, CEBPD, CELF2, CELSR2, CEND1, CEP19, CERCAM, CERS1, CERT1, CES2, CFAP263, CFDP1, CFL2, CHD2, CHD6, CHD9, CHIC1, CHM, CHMP2A, CHN1, CHPF, CHRNB1, CHST3, CIRSR, CITED2, CLCN2, CLCN3, CLCN4, CLCN7, CLDN23, CLIC4, CLIP4, CLSTN1, CLTCL1, CLYBL, CNDP2, CNOT4, CNP, COA5, COG3, COG4, COG5, COG6, COL16A1, COL4A5, COL5A2, COL9A3, COPA, COPB2, COPZ2, COQ5, CORO1B, CORO6, COX19, COX7A2L, CPD, CPEB2, CPEB3, CPQ, CPS1, CRBN, CREB1, CREB3L2, CREBL2, CREBZF, CRELD1, CRISPLD1, CRLF1, CRTAP, CRTC3, CRYL1, CSNK1D, CSNK1G1, CSNK1G3, CST3, CSTPP1, CTDSP2, CTH, CTSA, CTSB, CTSD, CTSF, CTSO, CUBN, CUEDC2, CUL7, CUL9, CUX1, CYB561D1, CYBA, CYBC1, CYBRD1, CYFIP1, CYFIP2, CYP20A1, CYP26B1, CYP27A1, CYP2U1, CYP4V2, CYTH1, DACT3, DAGLA, DBN1, DBP, DBT, DCAF10, DCAF5, DCAF6, DCAF7, DCAKD, DCLK1, DCST2, DCT, DCTN5, DDHD2, DDIT3, DDX17, DDX60, DDX60L, DECR1, DEMA1, DENND3, DENND4C, DENND5B, DET1, DGKQ, DHCR7, DHRS1, DHRS12, DHRS7, DHX58, DIP2B, DIP2C, DLG1, DLG4, DLG5, DLX4, DMD, DMKN, DMTF1, DMXL1, DMXL2, DNAAF11, DNAAF9, DNAJB14, DNAJB2, DNAJB5, DNAJC1, DNAJC13, DNAJC16, DNAJC18, DNAJC22, DNAJC24, DNAJC3, DNAJC4, DNAL4, DNASE2, DNHD1, DOCK1, DOCK11, DOCK6, DOCK9, DOK4, DORIP1, DPM3, DPP7, DPY19L3, DRAM2, DSE, DST, DSTYK, DTX4, DUSP15, DUSP16, DUSP19, DUSP3, DVL2, DYNC1I1, DYNC1LI2, DYNC2H1, DYNC2LI1, DYRK2, DZIP1, DZIP3, ECM1, EDEM2, EEA1, EEF1A2, EEIG1, EEIG2, EFCAB7, EFEMP2, EFHC1, EGFL7, EGLN3, EHHADH, EIF2AK3, EIF4A2, EIF4B, EIF4EBP2, EIF4G3, ELAPOR2, ELL2, ELMOD1, ELMOD2, ELMOD3, ELOVL7, EML2, EML3, ENDOD1, ENGASE, ENO3, ENTPD4, ENTREP1, EPAS1, EPB41L1, EPB41L3, EPB41L5, EPDR1, EPG5, EPHA3, EPHX1, EPM2AIP1, EPN1, EPN2, EPOR, EPS15, EPS8L2, ERAP1, ERC1, ERLIN2, ERMP1, ERP29, ERP44, ETFDH, ETNK2, ETS1, EVI5L, EVL, EXD2, EXD3, EXOC4, EXOC6B, EXOC7, EXT1, EXTL1, EXTL2, EYA3, EZH1, F11R, F8, FAM114A1, FAM114A2, FAM120C, FAM135A, FAM13A, FAM149A, FAM149B1, FAM171B, FAM193B, FAM53B, FAM89B, FAM8A1, FAM91A1, FANCF, FBXL12, FBXL17, FBXL18, FBXL2, FBXL20, FBXL5, FBXL7, FBXO2, FBXO25, FBXO3, FBXO44, FBXO6, FBXW11, FBXW4, FBXW7, FBXW8, FCGR2A, FCHO2, FCHSD1, FDFT1, FECH, FGD6, FGF11, FGFBP2, FGFR3, FGGY, FHIP2B, FHL1, FIBCD1, FIG4, FITM2, FKBP10, FKBP8, FKBP9, FKTN, FLCN, FLNB, FLOT2, FMN1, FMNL1, FNBP1, FNBP1L, FNDC3A, FNDC4, FOSL2, FOXN3, FOXO1, FOXO3, FOXO4, FRA10AC1, FRMD6, FRRS1, FRY, FTO, FUCA1, FYCO1, FYN, FZD2, FZD3, FZD6, G6PD, GAB1, GAB2, GABARAPL1, GABRG2, GALNS, GALNT7, GALT, GANC, GARRE1, GAS1, GBA1, GBP1, GCA, GCC2, GDAP1, GDF11, GDPD5, GFPT1, GGN, GGT1, GGT7, GIMAP2, GJD3, GLCCI1, GLG1, GLI3, GLI4, GLUD2, GLUL, GM2A, GMIP, GMPR2, GNA13, GNAI1, GNAI2, GNAO1, GNPTAB, GNPTG, GNS, GOLGA2, GOLGA5, GOLGA8A, GOLGA8B, GOLGB1, GOLM2, GOLPH3L, GOPC, GORASP1, GPAA1, GPC1, GPCPD1, GPNMB, GPR107, GPR108, GPR137B, GPR155, GPR158, GPRASP3, GPX8, GRB10, GREB1, GRIK2, GRINA, GRN, GSDMB, GSN, GSTK1, GSTM4, GSTZ1, GTF2H1, GULP1, GYPC, H2AJ, H6PD, HABP4, HACE1, HADHA, HADHB, HAGHL, HBP1, HCFC1R1, HCFC2, HCN3, HDAC11, HDAC5, HDAC6, HDHD2, HDHD3, HDX, HEATR5A, HEATR5B, HEBP1, HECA, HECTD3, HEG1, HEMK1, HERC1, HERC2, HERC3, HERC4, HERC6, HERPUD1, HERPUD2, HEXA, HEXB, HHAT, HIBADH, HINT3, HIPK2, HIPK3, HKDC1, HLCS, HMBOX1, HMGN4, HOGA1, HOMER2, HOMEZ, HOOK2, HOOK3, HOXD8, HP1BP3, HPGD, HPS3, HRK, HS1BP3, HS2ST1, HSD17B1, HSD17B3, HSD17B4, HSD3B7, HSDL2, HSPA12A, HSPA5, HSPB1, HTATIP2, HTRA1, HTT, HYCC2, ICAM5, ID2, IDH1, IDH2, IER5, IFFO1, IFI27L1, IFI44, IFIT1, IFIT2, IFIT3, IFITM10, IFT140, IFT43, IFT46, IFT57, IFT70A, IFT80, IFT81, IGBP1, IGF2R, IGFBP6, IGIP, IGSF8, IKBKB, IKZF2, IL10RB, IL11RA, IL13RA1, IL17RB, IL6ST, ILDR2, ILK, ING4, INHA, INO80D, INPP4A, INPP5K, INPPL1, INSR, INVS, IP6K2, IQCE, IQGAP1, IQSEC1, IQSEC2, IRAK4, IRF9, IST1, ITGA7, ITGAV, ITIH4, ITM2C, ITPKB, ITPR2, JAK1, JAK2, JAK3, JARID2, JAZF1, JMY, JRKL, JUP, KANSL1L, KAT2B, KATNAL2, KBTBD3, KBTBD7, KCNAB2, KCNH5, KCTD1, KCTD11, KCTD18, KDELR3, KDM4B, KDM4C, KDM5A, KDM5B, KHNYN, KIAA0319L, KIAA0513, KIAA0825, KIAA0930, KIAA1549, KIDINS220, KIF13A, KIF13B, KIF26B, KIF27, KIF3A, KIFC2, KLC4, KLF12, KLF13, KLF3, KLF6, KLHDC10, KLHDC2, KLHDC8B, KLHL12, KLHL2, KLHL22, KLHL24, KLHL28, KLLN, KRABD3, KRABD5, KRCC1, KREMEN1, KSR1, L1CAM, L3MBTL3, LACC1, LAMB1, LAMB2, LAMP1, LAMP2, LAMTOR3, LANCL1, LAPTM4A, LARP6, LBX2, LCA5, LDAF1, LDB1, LDHD, LENG8, LENG9, LETMD1, LIAT1, LIG4, LIMD2, LIPA, LMBR1L, LMBRD2, LMF1, LMLN, LMO2, LNPEP, LNX2, LONP2, LPAR2, LPCAT2, LPGAT1, LPIN3, LPP, LRCH3, LRP1, LRP10, LRP11, LRP6, LRRC20, LRRC23, LRRC27, LRRC56, LRRC8D, LSAMP, LSS, LTA4H, LTBP4, LUM, LYSMD3, LYST, LZTR1, LZTS1, MACIR, MACROD1, MAF, MAGED1, MAGED2, MAGEH1, MAGI1, MAGI2, MAGI3, MAN1A1, MAN1A2, MAN1B1, MAN2A1, MAN2B1, MAN2C1, MANBA, MANF, MAOA, MAP2K6, MAP3K10, MAP3K11, MAP3K12, MAP3K8, MAP4, MAP4K2, MAPDA, MAPK12, MAPK3, MAPK8IP3, MAPRE3, MAPT, MARCHF2, MARCHF9, MARVELD1, MAST3, MAVS, MBD5, MBOAT2, MBTD1, MCCC1, MCF2L, MDH1B, MED12, MED13, MED13L, MEF2A, MEGF8, MEGF9, MEIS1, MEIS3, METRNL, MFGE8, MFSD6, MGST3, MIA3, MIB1, MIB2, MIER1, MIMS2, MINK1, MITF, MKRN1, MLLT3, MLLT6, MLXIP, MMAA, MMP14, MMP15, MMP2, MMP24, MNMIP1, MOAP1, MOB1B, MON2, MORN1, MOSPD1, MOSPD2, MOV10, MPDZ, MPG, MPHOSPH8, MPI, MPND, MPPE1, MPST, MR1, MRPS14, MSMO1, MSRB3, MST1, MTA3, MTHFR, MTM1, MTMR10, MTMR11, MTMR3, MTSS2, MUC1, MXI1, MXRA8, MYCBP2, MYEF2, MYL5, MYL6B, MYLK, MYO1C, MYO1D, MYO6, MYO9A, N4BP1, N4BP2L1, NAA30, NAA60, NAB1, NAGLU, NAIP, NAPB, NAPEPLD, NARS2, NAT14, NAV1, NBAS, NBEA, NBEAL1, NBPF3, NBR1, NCALD, NCAM2, NCK1, NCK2, NCKAP5L, NCOA1, NCOA2, NCOA3, NCOA7, NDN, NDRG2, NDRG3, NDST2, NDUFB5, NECAP2, NEK1, NEK11, NEK9, NEO1, NF1, NFE2L1, NHLRC3, NINJ1, NINL, NIPBL, NIPSNAP1, NISCH, NIT1, NLN, NLRX1, NME3, NNT, NOA1, NOTCH2, NOXA1, NPHP1, NPTXR, NQO2, NR2C1, NR2F2, NR3C1, NR3C2, NRBF2, NRBP1, NREP, NRIP3, NRP2, NRSN2, NSD1, NTNG2, NUAK1, NUB1, NUCB1, NUDT11, NUDT12, NUMA1, NUMBL, OASL, OBSCN, OCEL1, OCRL, ODC1, OGA, OGT, OPRL1, OPTN, ORAI2, ORAI3, ORMDL3, OS9, OSBPL1A, OSBPL2, OSBPL7, OSBPL9, OSCP1, OST4, OSTF1, OTX1, P2RX4, P4HA2, P4HB, PABIR1, PABIR3, PABPC1L, PACS2, PAFAH2, PAIP2B, PAM, PANX1, PAPLN, PAPOLG, PAQR8, PARD3B, PARD6G, PARP10, PARP3, PARP6, PARVA, PBX1, PBXIP1, PC, PCBP4, PCCA, PCDH18, PCDHB10, PCDHB11, PCDHB16, PCDHB3, PCDHB6, PCDHB7, PCDHB8, PCDHB9, PCIF1, PCK2, PCMTD1, PCMTD2, PCSK4, PCTP, PCYOX1, PCYOX1L, PCYT2, PDE4D, PDE4DIP, PDE5A, PDGFC, PDGFD, PDIA3, PDIA4, PDK2, PDK4, PDZD4, PDZD7, PDZRN3, PEAK1, PELI3, PER3, PEX1, PEX11A, PEX11B, PEX12, PEX6, PFKFB2, PFKM, PFN4, PGAP1, PGAP3, PGBD4, PGLS, PGM2L1, PGM5, PGS1, PHC3, PHF21A, PHKB, PHLDB1, PHLDB3, PHOSPHO1, PHYH, PID1, PIGB, PIGF, PIGM, PIGN, PIGS, PIGV, PIGZ, PIK3C2A, PIK3C2B, PIK3IP1, PIK3R1, PIK3R3, PINK1, PIP4K2A, PIP4K2B, PIP5KL1, PJA2, PKD1, PKD2, PKNOX2, PLA2G15, PLA2G4A, PLA2G4C, PLAG1, PLBD2, PLCB1, PLCB3, PLCD1, PLCD3, PLCD4, PLD2, PLEKHA2, PLEKHA5, PLEKHG2, PLEKHH2, PLEKHH3, PLEKHM3, PLOD1, PLP1, PLSCR4, PLTP, PLXNA3, PLXNB2, PLXNB3, PLXNC1, PMEL, PML, PNCK, PNISR, PNPLA6, PNPLA8, POF1B, POFUT2, POLD4, POLI, POLK, POLL, POLR3GL, POMT1, POMT2, POPDC1, PORCN, POU6F1, PPARA, PPARGC1A, PPFIA3, PPFIBP2, PPIB, PPIC, PPM1A, PPM1H, PPM1K, PPM1M, PPM1N, PPOX, PPP1R12B, PPP1R21, PPP1R3F, PPP2R2B, PPP2R5B, PPP6R2, PRAF2, PRAME, PRCP, PRDM2, PRDX5, PREPL, PRICKLE2, PRKAB2, PRKCA, PRKX, PRMT2, PROCA1, PROS1, PRPF40B, PRR16, PRRC1, PRRC2B, PRRG1, PRRT2, PRSS33, PRSS54, PRUNE2, PRX, PRXL2A, PSAP, PSEN1, PSKH1, PSME1, PSPH, PTAR1, PTEN, PTER, PTGR2, PTK2B, PTMS, PTPN4, PTPRJ, PTPRK, PTPRM, PXMP4, PYCR1, PYGL, QKI, QPRT, QTMAN, R3HDM2, RAB11FIP1, RAB11FIP2, RAB11FIP5, RAB13, RAB1A, RAB24, RAB27A, RAB31, RAB3GAP1, RAB3IP, RAB5B, RAB6A, RAB9B, RABAC1, RABGAP1, RABGAP1L, RAC3, RAD50, RAD52, RALGAPA1, RALGAPA2, RALGAPB, RALGDS, RAPGEF1, RAPGEF2, RARB, RASA4, RASEF, RASSF4, RB1CC1, RBCK1, RBFOX2, RBL2, RBM43, RBMS2, RBMS3, RC3H1, RCBTB1, RDX, RENBP, REPS2, REST, REV3L, RFNG, RFX3, RGS10, RGS14, RGS20, RHBDD1, RHBDD2, RHBDL1, RHOB, RHOBTB1, RHOBTB3, RILP, RILPL1, RIMOC1, RIMS3, RIT1, RNF11, RNF123, RNF130, RNF14, RNF141, RNF144A, RNF144B, RNF146, RNF150, RNF213, RNF217, RNF224, RNF24, RNF41, RNF44, RNFT1, RNPEPL1, ROMO1, RORA, RPGRIP1L, RPL12, RPRD1A, RPS6KC1, RRAGA, RRAGD, RRBP1, RREB1, RSF1, RSPH3, RTKN, RTN2, RTP4, RUFY1, RUFY3, RWDD2A, RYBP, S100A10, SACK1H, SAMD8, SAMD9, SAMD9L, SANBR, SAP30L, SAT1, SAT2, SATB1, SBF2, SCAMP1, SCAMP5, SCAPER, SCARB2, SCN2A, SCP2, SCPEP1, SCRN2, SDCBP, SDCCAG8, SDF2, SDHC, SDSL, SEC24C, SEC31A, SEC31B, SEC62, SECISBP2L, SEL1L, SEMA3C, SEMA4B, SEMA4F, SEMA6A, SEMA6C, SENP7, SEPTIN8, SEPTIN9, SERINC1, SERINC2, SERINC3, SERINC5, SERPINA1, SERPINB1, SERPINF1, SERPINH1, SESN1, SESN2, SESN3, SESTD1, SETD5, SEZ6L2, SFXN3, SGCB, SGCD, SGPL1, SGSH, SGSM2, SGSM3, SGTB, SH2B1, SH3BGR, SH3BGRL, SH3GLB1, SH3YL1, SHARPIN, SHC1, SHC4, SHFL, SHISA4, SHKBP1, SHOC2, SIAE, SIDT2, SIKE1, SIL1, SIN3B, SIRT2, SIRT4, SIRT5, SIX5, SKAP2, SLC11A2, SLC12A6, SLC12A9, SLC16A4, SLC16A5, SLC17A5, SLC22A15, SLC22A5, SLC24A1, SLC25A1, SLC25A12, SLC25A20, SLC25A23, SLC25A27, SLC25A36, SLC29A4, SLC2A10, SLC30A3, SLC30A4, SLC30A9, SLC31A1, SLC31A2, SLC33A1, SLC33A2, SLC34A3, SLC35B3, SLC35D1, SLC35D2, SLC35E2B, SLC35F5, SLC37A1, SLC38A10, SLC38A6, SLC38A7, SLC38A9, SLC39A11, SLC41A2, SLC43A2, SLC44A1, SLC44A2, SLC44A3, SLC46A3, SLC4A3, SLC5A12, SLC6A8, SLC75A1, SLC7A2, SLC7A5, SLC9A5, SLC9A6, SLC9D1, SLCO3A1, SLFN5, SMARCA1, SMARCA2, SMARCAL1, SMARCC2, SMO, SMOX, SMPD1, SNAI2, SNAP23, SNAP29, SNAPC3, SNCA, SNN, SNTA1, SNX13, SNX14, SNX18, SNX19, SNX27, SNX29, SNX6, SOCS6, SOCS7, SOD2, SORBS1, SORT1, SOS1, SOS2, SOWAHC, SOX4, SOX5, SOX6, SPAG16, SPAG4, SPAG9, SPATA17, SPATA6, SPATA7, SPECC1, SPG11, SPG7, SPIN1, SPIN3, SPIRE1, SPMIP4, SPOP, SPPL2B, SPR, SPSB3, SPTLC2, SREBF2, SRGAP2, SRGAP3, SRP14, SRPK2, SRRM3, SSBP2, SSH3, ST3GAL6, ST6GALNAC2, ST6GALNAC4, STAM2, STARD13, STARD9, STAT1, STAT2, STAT5B, STAT6, STAU2, STK16, STK36, STK38, STK38L, STOML1, STRADA, STRN3, STX17, STX7, STXBP1, STXBP4, STXBP5, STYX, SUMF1, SUMF2, SUOX, SUPT7L, SWT1, SYF2, SYNE1, SYNRG, SYT11, SYT15, SYT5, SZT2, TAB2, TAB3, TADA3, TAF9B, TAGLN, TAOK1, TAOK2, TAOK3, TAPBPL, TAPT1, TASOR, TBC1D12, TBC1D13, TBC1D19, TBC1D2, TBC1D20, TBC1D24, TBC1D2B, TBC1D5, TBC1D8B, TBC1D9B, TBCEL, TBCK, TBKBP1, TCEA2, TCEAL4, TCEANC, TCF4, TCP11L1, TCP11L2, TCTN1, TDRD7, TEAD2, TEAD3, TECPR1, TECPR2, TEP1, TERF2, TES, TESK2, TFAP2A, TFE3, TFEB, TGFB2, TGOLN2, THAP2, THAP6, THNSL1, THRA, THTPA, TIGD2, TIGD7, TINF2, TJP1, TK2, TLCD2, TLCD5, TLE2, TLE5, TLN1, TM2D3, TM7SF3, TMBIM1, TMCC1, TMEM101, TMEM106A, TMEM116, TMEM120A, TMEM127, TMEM129, TMEM139, TMEM150A, TMEM167B, TMEM169, TMEM175, TMEM185A, TMEM187, TMEM214, TMEM44, TMEM45A, TMEM47, TMEM50A, TMEM50B, TMEM59, TMEM64, TMEM67, TMEM79, TMEM80, TMEM86A, TMEM8B, TMF1, TMLHE, TMOD2, TMPRSS5, TMTC1, TMTC3, TMUB1, TMUB2, TNFRSF14, TNK2, TNKS, TNNT1, TNRC6B, TNS3, TOLLIP, TOM1, TOM1L1, TP53BP1, TP53I13, TP53INP1, TP53INP2, TPBG, TPCN1, TPRA1, TPT1, TRADD, TRAF6, TRAK1, TRAK2, TRAM1, TRANK1, TRAPPC11, TRAPPC6A, TRAPPC9, TRIB2, TRIM16, TRIM2, TRIM21, TRIM3, TRIM32, TRIM37, TRIM4, TRIM44, TRIM5, TRIM52, TRIM56, TRIM66, TRIM68, TRIM74, TRIP11, TRMT1L, TRPC1, TRPM4, TRPM7, TSC1, TSC2, TSC22D1, TSC22D3, TSC22D4, TSKU, TSPAN3, TSPAN31, TSPAN4, TSPAN9, TSPYL4, TTBK2, TTC23, TTC3, TTC33, TTC39B, TTLL1, TTPAL, TTYH2, TTYH3, TUBA1A, TUBB4A, TUBGCP6, TULP4, TWSG1, TXNDC16, TXNIP, TYRP1, TYW2, UAP1L1, UBA7, UBAP1, UBE2H, UBE2Q2, UBE2W, UBE2Z, UBE3B, UBFD1, UBN2, UBR2, UBR5, UBXN2B, UBXN6, UHMK1, UHRF2, ULK1, UNC13B, UNC13D, UNC45A, UNC93B1, UQCRB, URI1, UROS, USO1, USP20, USP25, USP27X, USP30, USP32, USP33, USP34, USP35, USP40, USP45, USP48, USP8, USP9X, UST, UTRN, VAMP3, VAMP4, VAMP8, VAPB, VAT1, VCPIP1, VEGFB, VGLL4, VHL, VLDLR, VPS11, VPS13C, VPS13D, VPS26B, VPS28, VPS37D, VPS39, VPS41, VPS53, VPS54, VWA5A, WBP2, WDFY1, WDFY3, WDR11, WDR19, WDR31, WDR41, WDR44, WDR47, WDR5B, WDR72, WDSUB1, WDTC1, WIPF2, WIPI1, WNK1, WSB1, WWC3, WWP1, XBP1, XIAP, XPC, XRN1, XRRA1, XYLT1, XYLT2, YIPF5, YPEL2, YPEL4, YPEL5, YTHDC2, ZBED6, ZBTB10, ZBTB20, ZBTB3, ZBTB33, ZBTB4, ZBTB41, ZBTB44, ZBTB46, ZBTB47, ZBTB48, ZBTB7B, ZC2HC1A, ZC3H11A, ZC3H3, ZC3H6, ZCRB1, ZCWPW2, ZDBF2, ZDHHC11, ZDHHC23, ZDHHC24, ZDHHC8, ZDHHC9, ZFAND3, ZFAND5, ZFAND6, ZFC3H1, ZFHX3, ZFP14, ZFP28, ZFP41, ZFP90, ZFTRAF1, ZFYVE1, ZFYVE16, ZFYVE9, ZKSCAN1, ZKSCAN3, ZMAT3, ZMYM2, ZMYM4, ZNF148, ZNF181, ZNF189, ZNF19, ZNF197, ZNF211, ZNF226, ZNF233, ZNF248, ZNF25, ZNF251, ZNF260, ZNF277, ZNF280D, ZNF285, ZNF302, ZNF319, ZNF32, ZNF320, ZNF322, ZNF329, ZNF333, ZNF337, ZNF33B, ZNF34, ZNF347, ZNF354C, ZNF358, ZNF362, ZNF391, ZNF41, ZNF425, ZNF429, ZNF438, ZNF44, ZNF442, ZNF445, ZNF449, ZNF460, ZNF462, ZNF467, ZNF470, ZNF490, ZNF493, ZNF497, ZNF506, ZNF510, ZNF512, ZNF512B, ZNF514, ZNF516, ZNF517, ZNF518B, ZNF525, ZNF528, ZNF546, ZNF558, ZNF561, ZNF563, ZNF568, ZNF570, ZNF572, ZNF579, ZNF580, ZNF581, ZNF600, ZNF605, ZNF608, ZNF609, ZNF615, ZNF616, ZNF619, ZNF621, ZNF623, ZNF626, ZNF629, ZNF641, ZNF652, ZNF687, ZNF70, ZNF716, ZNF737, ZNF747, ZNF75A, ZNF75D, ZNF76, ZNF782, ZNF805, ZNF81, ZNF821, ZNF83, ZNF836, ZNF844, ZNF846, ZNF862, ZNF879, ZNF883, ZNFX1, ZNRF2, ZSCAN18, ZSCAN20, ZSCAN21, ZSCAN30, ZSWIM1, ZYG11B, ZZEF1

Column: 41388_2022_2547_MOESM16_ESM.xlsx-Venn_Diagram_relative_to_fig_2a-GSEA_5_top_pathways
Caption: signatures of acquired resistance to MAPKi potentially regulated by the couple of oncosuppressor miRNAs miR-20**4**  Suppl. Data 4 Venn diagram
Genes (369): ACKR3, ACVR1, ACVR1B, ACVR2A, ACVR2B, ACVRL1, ADAM9, ADAMTS1, ADAMTS5, ADM, AKT3, AMH, AMHR2, ANXA2, ARRB2, ATP7A, BCL2, BMP2, BMP7, BMPR1A, BMPR1B, BMPR2, BRAF, BTG1, CACNA1H, CAP2, CAPN5, CCL1, CCL11, CCL13, CCL15, CCL16, CCL17, CCL19, CCL2, CCL20, CCL21, CCL22, CCL24, CCL25, CCL26, CCL27, CCL28, CCL3, CCL3L1, CCL3L3, CCL4, CCL4L2, CCL5, CCL7, CCL8, CCR1, CCR10, CCR2, CCR3, CCR4, CCR5, CCR6, CCR7, CCR8, CCR9, CD27, CD40, CD40LG, CD59, CD70, CDH1, CDKN1A, CDKN1B, CHST2, CHUK, CLCF1, CNTFR, COL13A1, COL14A1, COL4A1, COL4A4, COL7A1, COL8A1, COL9A1, COMP, CRLF2, CSF1, CSF1R, CSF2, CSF2RA, CSF2RB, CSF3, CSF3R, CSRP2, CTF1, CTHRC1, CTSG, CX3CL1, CX3CR1, CXCL1, CXCL10, CXCL11, CXCL12, CXCL13, CXCL14, CXCL16, CXCL2, CXCL3, CXCL5, CXCL6, CXCL8, CXCL9, CXCR1, CXCR2, CXCR3, CXCR4, CXCR5, CXCR6, DAB2, DUSP16, DUSP6, EDA, EDA2R, EDAR, EDIL3, EGF, EGFR, EPO, EPOR, ERRFI1, ETS1, EXT1, FAS, FASLG, FBN2, FERMT2, FGF1, FLNC, FLT1, FLT3, FLT3LG, FN1, FOS, FOXO3, FSTL3, FUCA1, FURIN, GAPDHS, GCNT2, GDF5, GEM, GH1, GH2, GHR, GPC1, GPI, GYS1, HGF, HSPA5, HSPA6, IFNA1, IFNA10, IFNA13, IFNA14, IFNA16, IFNA17, IFNA2, IFNA21, IFNA4, IFNA5, IFNA6, IFNA7, IFNA8, IFNAR1, IFNAR2, IFNB1, IFNE, IFNG, IFNGR1, IFNGR2, IFNK, IFNL1, IFNL2, IFNL3, IFNLR1, IFNW1, IGFBP2, IL10, IL10RA, IL10RB, IL11, IL11RA, IL12A, IL12B, IL12RB1, IL12RB2, IL13, IL13RA1, IL15, IL15RA, IL17A, IL17B, IL17RA, IL17RB, IL18, IL18R1, IL18RAP, IL19, IL1A, IL1B, IL1R1, IL1R2, IL1RAP, IL2, IL20, IL20RA, IL20RB, IL21, IL21R, IL22, IL22RA1, IL22RA2, IL23A, IL23R, IL24, IL25, IL26, IL2RA, IL2RB, IL2RG, IL3, IL3RA, IL4, IL4R, IL5, IL5RA, IL6, IL6R, IL6ST, IL7, IL9, IL9R, INHBA, INHBC, INHBE, ISG20, ITGA5, JMJD6, KDELR3, KDM3A, KDR, KIT, KITLG, KLHL24, LEP, LEPR, LGALS1, LIF, LIFR, LTA, LTB, LTBR, LXN, MAP2K3, MAP3K1, MAP4K4, MEF2C, MET, MMP10, MMP16, MMP9, MPL, MT2A, MXI1, NF1, NFIL3, NFKB2, NGFR, NNMT, NT5E, OSM, OSMR, P4HA2, PAK1, PCOLCE2, PDGFA, PDGFB, PDGFC, PDGFRA, PDGFRB, PF4, PF4V1, PFN2, PLAUR, PLEKHO2, PLIN2, PLOD1, PLOD2, PPARGC1A, PPBP, PPIB, PRL, PRLR, PTHLH, PTX3, QSOX1, RASGRP3, RELT, RPS6KA5, RRAGD, RRAS, SCARB1, SCG2, SCUBE3, SERPINE1, SERPINH1, SLC6A6, SOS1, STC1, TFPI2, TGFB1, TGFB2, TGFB3, TGFBI, TGFBR1, TGFBR2, TGFBR3, TGM2, THBS1, TIMP1, TIMP2, TMEM45A, TNF, TNFRSF10A, TNFRSF10B, TNFRSF10C, TNFRSF10D, TNFRSF11A, TNFRSF11B, TNFRSF12A, TNFRSF13B, TNFRSF13C, TNFRSF14, TNFRSF17, TNFRSF18, TNFRSF19, TNFRSF1A, TNFRSF1B, TNFRSF21, TNFRSF25, TNFRSF4, TNFRSF6B, TNFRSF8, TNFRSF9, TNFSF10, TNFSF11, TNFSF12, TNFSF13, TNFSF13B, TNFSF14, TNFSF15, TNFSF18, TNFSF4, TNFSF8, TNFSF9, TPO, TPSAB1, TSLP, VEGFA, VEGFB, VEGFC, XCL1, XCL2

Column: 41388_2022_2547_MOESM16_ESM.xlsx-Venn_Diagram_relative_to_fig_2a-Cytokinome_mRNA_Fattore_et_al_CDD_2019
Caption: signatures of acquired resistance to MAPKi potentially regulated by the couple of oncosuppressor miRNAs miR-20**4**  Suppl. Data 4 Venn diagram
Genes (16): CCL20, CCL3, CCL5, CSF3, CXCL2, CXCL8, IL10, IL13, IL1RN, IL4, IL5, IL7, IL9, PDGFB, TGFB1, TNF

Column: 41388_2022_2547_MOESM14_ESM.xlsx-Variants_A375_sens-Gene
Caption: of the transcriptome in both drug resistant cellular models (see volcano plots in Fig. **2**)  Suppl. Data 2 WES
Genes (246): ABCA12, ABCA13, ABCB1, ABCG8, ACSF3, ACTN4, ADAMTSL2, AGL, AHCY, ALDH4A1, ALK, ALMS1, AMN, AMPD1, ANGPTL3, ANK2, ANKH, ANO5, ANOS1, ASCL1, ATM, ATP1A3, ATR, ATRX, AURKA, BMPER, BRAF, C3, CACNA1C, CACNA1G, CACNA1H, CALR3, CASR, CATSPER3, CD207, CD40, CD59, CEMIP, CETP, CFAP57, CHRNB2, CKM, CLCN7, CLDN14, CNTF, CNTNAP2, COG4, COL11A1, COL17A1, COL18A1, COL1A1, COL2A1, COL4A4, COL7A1, COL9A1, CR2, CRB1, CSF2RB, CSGALNACT1, CYLD, CYP21A2, DEAF1, DLAT, DLGAP3, DMD, DMGDH, DNAH11, DNAH5, DYSF, ECM1, EFHC2, EIF4G1, ENPP1, EPAS1, EPCAM, EVC, EYA1, EYS, F11, F13A1, F5, F7, FANCL, FGD4, FLG, FLT1, FREM1, FREM2, FRY, GABRG2, GDF1, GH2, GHR, GNPTAB, GRM6, GRN, HDC, HJV, HS6ST1, HUWE1, IFT122, IFT43, IGFALS, IL12B, ILDR1, INHA, IRS4, JPH2, KCNMA1, KCNN3, KCNQ2, KDM5A, KEL, KIF17, KLF6, KLHL9, KRT1, KRT10, KRT3, LAMA2, LAMA3, LAMB2, LAMC3, LCA5, LHCGR, LIFR, LOXHD1, LRP2, LRP4, LRRK2, LTBP4, MAF, MAP3K1, MAPT, MCOLN1, MED13L, MED17, MED23, MEF2A, MLC1, MLPH, MS4A2, MTRR, MYH11, MYH7, MYLK2, MYO15A, MYO3A, MYO6, MYO7A, NBEAL2, NDUFS2, NEB, NEK8, NLRP3, NLRP7, NOTCH2, NPHP3, NRXN2, NXNL1, OBSL1, P3H1, PASK, PAX4, PCARE, PCDH15, PCDH19, PCSK9, PDX1, PEX6, PGR, PKHD1, PLCE1, PLEKHG5, PPARA, PPP1R3A, PRICKLE2, PROCR, PRX, PSMC3IP, RAB3GAP1, RAD50, RAD54L, RAI1, RANBP2, RFT1, RIN2, ROR2, RP1, RPE65, RSPH4A, RXFP2, RYR2, SACS, SALL4, SCN2A, SEC23B, SHANK2, SLC12A1, SLC12A3, SLC17A8, SLC2A9, SLC34A1, SLC4A1, SLC5A5, SLC6A5, SMPD1, SPINK5, SPTA1, SPTB, SRGAP3, STRA6, STS, SUCLG1, SUFU, TACR3, TEK, TERT, TFB1M, THBD, TLL1, TLR5, TMC1, TMIE, TMPRSS6, TNXB, TP53, TRAPPC9, TRIP11, TRPC6, TTN, TULP1, USH2A, UTP4, VCAN, VWF, WDR72, WRN, XPA, ZAP70, ZBTB16, ZFPM2, ZIC2, ZNF469, ZNF711, ZPBP

Column: 41388_2022_2547_MOESM14_ESM.xlsx-Variants_A375_res-Gene
Caption: of the transcriptome in both drug resistant cellular models (see volcano plots in Fig. **2**)  Suppl. Data 2 WES
Genes (249): ABCA12, ABCA13, ABCB1, ABCG8, ACSF3, ACTN4, AGL, AGRN, AHCY, ALDH4A1, ALMS1, AMN, AMPD1, ANGPTL3, ANK2, ANKH, ANO5, ANOS1, ASCL1, ATM, ATP1A3, ATR, ATRX, AURKA, BBS12, BMPER, BRAF, CACNA1C, CACNA1G, CALR3, CASR, CATSPER3, CD207, CD40, CD59, CEL, CEMIP, CETP, CFAP57, CHRNB2, CKM, CLCN7, CLDN14, CNTNAP2, COG4, COL11A1, COL17A1, COL1A1, COL2A1, COL4A4, COL5A2, COL7A1, COL9A1, CR2, CRB1, CSF2RB, CSGALNACT1, CYLD, CYP21A2, CYP4F22, DEAF1, DLGAP3, DMD, DMGDH, DNAH11, DNAH5, DYSF, EFHC2, EIF4G1, ENAM, ENPP1, EPAS1, EPCAM, EVC, EYA1, EYS, F11, F5, F7, FANCL, FGD4, FLG, FLT1, FRAS1, FREM1, FREM2, FRY, GABRG2, GDF1, GH2, GHR, GNPTAB, GRM6, GRN, HDC, HJV, HS6ST1, HSPG2, HUWE1, IFT122, IFT43, IGFALS, IL12B, ILDR1, INHA, IRS4, JPH2, KCNMA1, KCNQ2, KDM5A, KEL, KIF17, KLF6, KLHL9, KMT2D, KRT1, KRT10, KRT8, LAMA2, LAMA3, LAMB2, LAMC3, LCA5, LHCGR, LIFR, LRP2, LRP4, LRRK2, LTBP4, MAF, MAN1B1, MAP3K1, MAPT, MCOLN1, MED13L, MED17, MED23, MEF2A, MLC1, MLPH, MS4A2, MTRR, MUSK, MYH7, MYLK2, MYO15A, MYO3A, MYO6, MYO7A, NBEAL2, NDUFS2, NEB, NEK8, NLRP3, NLRP7, NOTCH2, NPHP3, NRXN2, NXNL1, OBSL1, P3H1, PASK, PAX4, PCARE, PCDH15, PCDH19, PCSK9, PDX1, PEX6, PGR, PKHD1, PLCE1, PLEC, PLEKHG5, PPARA, PRB4, PRICKLE2, PROCR, PSMC3IP, PTF1A, RAB3GAP1, RAD50, RAD54L, RAI1, RANBP2, RBP3, RFT1, ROR2, RP1, RP1L1, RPE65, RSPH4A, RXFP2, SACS, SALL4, SCN2A, SEC23B, SHANK2, SLC12A1, SLC12A3, SLC17A8, SLC22A5, SLC2A9, SLC34A1, SLC4A1, SLC5A5, SLC6A5, SLC9A9, SMPD1, SOX9, SPINK5, SPTA1, SPTB, SRGAP3, STRA6, STS, SUCLG1, TACR3, TARDBP, TEK, TERT, TG, THBD, TLL1, TLR5, TMC1, TMIE, TMPRSS6, TNXB, TP53, TRAPPC9, TRIP11, TRPC6, TTN, TULP1, USH2A, UTP4, VCAN, VWF, WDR72, WRN, XPA, ZAP70, ZBTB16, ZFPM2, ZIC2, ZNF469, ZNF711, ZPBP

Column: 41388_2022_2547_MOESM14_ESM.xlsx-Exclusive_variants_A375_sens-Gene
Caption: of the transcriptome in both drug resistant cellular models (see volcano plots in Fig. **2**)  Suppl. Data 2 WES
Genes (30): ADAMTSL2, ALK, C3, CACNA1H, CNTF, COL18A1, DEAF1, DLAT, DNAH5, ECM1, F13A1, KCNN3, KRT3, LOXHD1, MEF2A, MYH11, NXNL1, OBSL1, PPP1R3A, PRX, RIN2, RYR2, SRGAP3, SUFU, TFB1M, TTN, VWF, ZAP70, ZBTB16, ZIC2

Column: 41388_2022_2547_MOESM14_ESM.xlsx-Exclusive_variants_A375_res-Gene
Caption: of the transcriptome in both drug resistant cellular models (see volcano plots in Fig. **2**)  Suppl. Data 2 WES
Genes (34): AGRN, ANK2, BBS12, CACNA1C, CEL, COL5A2, COL7A1, CYP4F22, ENAM, FRAS1, HSPG2, KCNQ2, KIF17, KMT2D, KRT8, MAN1B1, MEF2A, MUSK, NXNL1, PCSK9, PLEC, PRB4, PTF1A, RBP3, RP1L1, SLC22A5, SLC9A9, SOX9, SRGAP3, TARDBP, TG, VWF, WDR72, ZIC2
